Gene lists read by software from the paper's tables and supplementary files (Rummagene). Names were converted to human gene symbols, whatever the organism studied; row order is not kept.

Genes (542): MPC2, MMRN2, ZNF777, KIAA1586, WBP2, PLCD3, HBQ1, RHCE, EPB42, ATP5IF1, AP2A1, SLC44A4, ZNF417, HIPK1, BEND7, HNRNPUL1, CCDC124, SFR1, BRPF3, KEAP1, GSTCD, CHLSN, C9orf78, SLC22A16, CCNDBP1, IL40, BACE2, DGCR2, MZT1, ZNF17, MPHOSPH6, MACIR, PLEK2, PAGR1, DAAM1, LCOR, JMJD4, MAMLD1, TUBB2B, CCDC71, GLRX5, REEP4, ISCA2, RNF103-CHMP3, TEK, CMIP, LIG1, ITGB3BP, SPTA1, ARRDC2, RPTOR, RTL8B, DEPDC1B, TINF2, CDKN3, SLC25A39, POP7, PHOSPHO1, FECH, ADIPOR1, SELENBP1, TOX2, PLCL2, EMP2, CCDC167, FAM117A, TMOD1, MIMS2, SLC14A1, RNF182, AP5B1, PTGR1, FAM131A, MRPL55, TSPAN33, NDE1, CDKN2C, PRMT6, TMCC2, ENDOG, REEP6, CARD19, KANK2, ANAPC11, BTBD8, LGALSL, PGA4, FEM1A, SPTB, PRPF18, BNIP3L, COL4A6, INPP5K, B4GALT2, FGB, SGO2, CCNF, SH3D19, BCL7B, DCAF12, HSPG2, TRAK2, SLC43A1, PKMYT1, RFX2, NBL1, EGFL7, GTPBP1, HMGB3, FSTL1, ARL4A, SIRT2, HARBI1, ZNF324, NDUFAF3, SLC16A1, ZNF526, PYGB, ZFAT, PLPP7, SEC22C, C19orf47, BPGM, GPSM2, REPS2, SNCA, EFCAB6, LYRM9, PRELID2, COPE, BCOR, HYAL3, ATG2A, FAM174C, RFESD, ALAS2, GATD3, ACER3, LMNA, ATG4D, PHC2, FKBP8, MAF1, NASP, LRP10, VWA1, CPLANE1, FOXRED2, PLXNA1, XRCC1, TSPO2, DCK, SFXN5, NFIX, ALAD, ANKRD6, RAB25, TTC39A, SPECC1, TMPRSS9, STK24, ARHGAP42, VAMP4, CBR1, ACKR1, RPE65, STK40, MXRA7, CDC42EP4, MFSD2B, PIK3R2, ARL6IP6, ATOSB, KIAA1143, RASGRP3, FUOM, NCEH1, WIF1, ELAC1, UBXN6, GSTO1, NT5M, MFHAS1, ZFPM1, PCLAF, TFDP2, PKIA, EIF2AK1, CRAT, GDE1, GLIPR2, SMOX, ANK1, IGFBP4, SERPINE2, DCAF6, FDXR, FOXO4, PRR5, PIR, DNAJC4, PLS1, ASCC2, E2F2, PRPF31, ATP5F1D, ABT1, MED25, ACADS, TPRA1, GPKOW, DRC7, GRN, CENPB, MED29, ANKLE1, ZSCAN2, C17orf58, ITSN1, PARP16, TRAPPC6A, PSMF1, CEP63, DDA1, WLS, ST8SIA2, COL14A1, KAT5, RPS6KA1, RNF123, FXN, ADD1, HDHD3, PDZD8, TMEM242, CAAP1, AP5S1, DHRS3, PUF60, TP53I11, FAHD1, UBXN11, GRINA, JOSD2, LCA5, MXI1, TSKU, MED22, ASF1A, CR1L, CDC34, MICU2, FZR1, TOR2A, RFC3, C2orf15, PSMD9, EFNB2, HEY1, TMEM201, TTC23L, UBALD1, BLVRA, NET1, ABCB6, SLC6A9, CDKN2D, DCAF11, MPP2, SLC22A4, BAG6, MFSD12, ACP1, AGFG2, DENND2A, TLCD3A, SOX6, DET1, NEDD4L, FBXO7, TFRC, KIF22, ZSCAN16, NID1, IFRD2, RAB40B, ZER1, GMPR, R3HDM4, NARF, WDR81, TTPAL, FLRT1, TALDO1, RBX1, FN3K, LRRC42, SLC25A11, MAEA, ICAM4, ARL2BP, SMTN, ABCB10, UROS, KLHL21, RTF1, SPHK2, PTS, CRIM1, ACSM3, RBBP8, RABL6, ARHGAP23, STUB1, CARHSP1, PLPP3, ISCA1, YPEL4, GMDS, ASF1B, TCN1, NUDT4, FZD1, MICAL3, ZDHHC12, PIGQ, ABL1, CA1, TIGD5, MYO1D, SLC2A8, BABAM1, GFOD2, TSLIG3B, ZNRF3, NPR1, FAXDC2, EMC9, HIC2, RMND5B, PPP1R13L, MOB1B, PPP1R15A, ST6GALNAC4, PLVAP, STOML1, XYLT2, ARF5, CTSD, AP1M1, TBC1D22A, PRDX2, WDR18, NUF2, HIRIP3, NMNAT3, TUBGCP2, RAB11B, VEZT, WDTC1, ADD2, NECTIN1, AQP1, GID8, RBM38, TST, TUBB4B, FSCN1, PCMT1, RNF26, PTGS1, FAR2, BCL2L1, ERMAP, TAB3, SCUBE1, RGCC, RHBDD1, LEPROT, A4GALT, SORBS1, TSLIG3C, GSK3A, ALOX15, ARHGEF37, MRPL57, UBALD2, COL4A5, TAL1, TUBA4A, FRMD4A, MOSPD1, RANBP10, PARPBP, UBL7, STK11, PCIF1, EPHB6, MAP4K5, LGR4, RABGAP1L, MGAT5, SORBS2, NOSIP, PEX19, SNX15, PIP5K1B, AGTPBP1, FOXO3, ZNF423, ZCCHC24, CAT, GAB1, ARMC7, CPTP, MPC1, CTSE, FLT4, MAP1LC3B2, NUP42, HEMGN, C16orf86, CXXC5, KIF23, PMVK, LNPK, ASH2L, ZFAND3, LRRC20, UBE2G2, TMEM203, PSKH1, TRIM59, SLC25A38, F8A1, NDC80, RMDN2, SLC45A3, ACTN4, AK9, MAP2K3, KIF4A, NUDT8, TSC22D4, EPHB4, ACSL6, CD101, KIF15, SLC44A2, COX8A, RUNX1T1, KIF18A, NATD1, ENDOV, ARHGAP19, MXRA5, GPX1, DDI2, IBA57, IFIT1B, LCMT1, CYB5R1, TESC, PPM1A, SUZ12, TLCD4, LRRC8A, SF3A2, MPST, SLC4A1, NOTCH3, SSBP3, B3GNT2, MLST8, GPC4, GUCD1, CLEC16A, BLVRB, ZNF165, SMIM1, SRPX, CYB5R3, BSG, STRADB, NUP54, CDH5, STMP1, S100A16, HEY2, NEK2, CXCL12, MEST, PLK1, BOLA1, RPS6KA2, CLPX, CACFD1, HBM, PC, PAK4, SKA3, TMEM129, GLYCTK, EPOR, IGFBP3, DSP, LY6G6D, SLC2A1, CHMP4B, ALOX5, LAMA3, ZNF212, MYL4, SLFN14, TSN, TTLL11, ANKH, CC2D1A, LBR, FIS1, CDCA4, PRKAB1, SLC25A10, RTL6, MAP2K7, PINK1, EPN2, CDK19, SRI, RNF152, MAN1B1, DNAI2, WIPI1, HDGFL3, BAD, ARHGEF12, MOB2, NOSTRIN, GCLC, FZD5, PAQR9, SEMA3F
Column: 12936_2017_2029_MOESM11_ESM.csv--HostGene
Caption: 0.2 with the frequency of the erythroid progenitor population in the BM (Additional file **11**)  Additional file 11. List of genes identified as significantly positively correlated (Spearman’s correlation coefficient >0.6; p < 0.05) at FDR < 0.2 with the frequency of the erythroid progenitor population in the BM

Paper: PMC5610412
